Paper: PMC11751469
Source: Rummagene, which extracts columns of genes from supplementary tables. Genes are given as human symbols even where the study used another organism, and not in the table's order.

Column: DataSheet1.docx-0-Target
Genes (18): CD14, CD163, CD19, CD209, CD33, CD36, CD68, CD80, CD86, CR2, CX3CR1, FCGR1A, ICAM1, ITGA1, PTPRC, S100A9, SIGLEC1, VCAM1
